Paper: PMC12233260 (part 2 of 2)
Source: Rummagene, which extracts columns of genes from supplementary tables. Genes are given as human symbols even where the study used another organism, and not in the table's order.

Column: pone.0326968.s001.xlsx-SASP_vs_Control_Fig_4D-Gene_Symbol
Genes (2088): SEC24D, RCAN1, NEDD9, SH3BGRL3, NPTX2, MYL10, CDKN2A, NGFR, PRR5L, WSCD1, PIK3C2A, ADSS2, TCIRG1, TRIM63, EGFR, CEMIP, IGF2R, NOL3, GLRX5, PTBP1, UNC45A, HTRA3, PXT1, MRPL12, DLC1, EIF3L, PADI2, GPRC5A, TCAIM, TIPE3, TRPS1, GUCY1A2, COL18A1, BIRC5, FOXK1, ARC, PDZD4, SCG2, B4GAT1, ZNF229, IL32, ADGRG6, RAB12, TNFRSF9, MAP3K14, COX17, ITPR2, C1QL4, ASB2, COX7A1, MEF2C, APOL5, PTTG1, PCSK5, ELOVL3, IQGAP3, BAMBI, FYCO1, DIP2C, H2BC21, C1QTNF5, GYG1, TMEM229B, EXTL1, ADAMTS1, ARHGEF25, ARL6IP1, GDNF, BLCAP, FAM111B, CALM1, CDC45, FARP1, LMNB2, SGO1, GNG2, STARD7, HIPK3, EPB41L2, PRDM8, FHL3, TCAF2, PLIN4, ECE1, ACSF2, PRKN, ATP2A1, MSTN, RAD23A, ADORA2B, SLC30A1, IGFBP5, SLC27A3, DHCR24, PAX6, SDCBP, TRPV3, H4C15, ECM2, PRSS23, SPATA13, TFPI, AIFM2, ASPA, RAMP1, CHAF1B, ZNF844, PRICKLE4, CKAP2, XRCC2, PDE4DIP, SEPTIN11, PRKAB2, DEPDC1, ST8SIA2, LRRC14B, GP1BB, NDRG2, NCEH1, SCN3A, ID1, MYLK2, TAGLN, UNC119B, NDUFV2, FAM91A1, RBBP8, LRP1, ALDH3A2, TCF4, COL4A2, KY, EPOP, PARD3, TRIM22, NRXN3, SH3D19, SARM1, KHDRBS3, EZH2, PSRC1, SERPINH1, CKAP2L, VIM, PACSIN1, VAMP2, REEP3, H3-3B, SERPINB12, SLC7A8, BCAM, FSCN1, ANGEL1, HVCN1, C6orf132, KCNA7, RAB32, SRSF9, CARD19, MRM1, GNAI2, PRKG1, HMGCR, TEX2, FKBP1B, LRRC8E, ESCO2, TNNT1, MARCKS, UQCC1, NOMO3, SLIT2, RECQL4, HEG1, RASSF2, ANLN, KIF15, LIMA1, GBE1, CLSPN, LDB3, TMEM47, XBP1, RPTN, PRKCA, SMC4, KLHL15, OXA1L, C6orf89, MRPS10, SMARCD2, PLEKHG2, WEE1, TMEM176B, RAB3B, LHX2, GBP3, MCM2, SGO2, CCDC18, RAB31, AURKB, FGF1, CRIM1, OAT, OTUD1, CENPA, EXOSC7, CATSPER1, ELK3, TFPI2, PXN, PPP1R12B, TNFRSF25, TRMT2A, SGCE, STK4, ASB8, RASL11A, PDGFRA, TNFRSF6B, TRIB3, H4C2, GLIS1, PALM2AKAP2, TOMM40L, SNTB1, NRN1, DMKN, KDELR3, TOMM20, ARRB2, SLC25A22, OXTR, GUCD1, NATD1, TRIM26, FAM174B, PDE4D, RASL11B, SPC24, TENT5C, COL7A1, NRP1, TIAM1, EMID1, WNT7B, TNS1, FOXQ1, KAZALD1, SERP2, NNMT, RTN3, IGFBP2, ITM2C, MT2A, B3GNT2, CAPN5, AKAP1, COQ8A, EEF1A2, CKS1B, PYGL, TRIP6, MYOZ2, ADAM9, MYL3, CXCL2, TIPARP, SEC14L5, P2RX5, H2BC8, KIF22, ALDH18A1, PDZD2, KIF1C, GSDMC, PHKG1, HSD17B14, TENT5A, SLC34A2, WDHD1, CAMSAP1, NDUFC2, MYH2, PXDN, ARHGAP31, NPTX1, TRIB1, BMP1, MANF, EXT1, BMP8B, C3orf70, PARPBP, SSH2, TRAPPC2L, FTL, PTGER4, GAA, MYO5A, GAS2L3, ODC1, NT5E, PYROXD2, CIPC, C10orf71, FAM13C, ITGB6, TMEFF2, YIPF2, BIN1, SSR2, BMAL2, NOTCH3, IP6K3, SLC31A1, PID1, CRYBG1, CENPM, ELMO1, INSIG1, PSAT1, ADAMTS6, ZNF365, NR4A2, DZIP1L, TICRR, C19orf47, CSRNP1, MAP7D1, AMZ1, FOXM1, SLC12A4, LPAR1, CHD1, SYNPO2L, HHEX, CDK5RAP2, RCAN2, UNC93B1, SNTB2, PLA2G15, PPL, SLC39A14, FAM43A, BLM, NXF1, CACNB1, DEPDC7, B3GALNT1, ZNF699, ATP8B2, AOC1, MPZ, PHLDB2, RDH10, SUOX, CPAP, SYNC, RAB8B, TK1, RPS6KL1, PLA2G4B, ATAD2, CCDC15, GNGT2, LASP1NB, CGAS, CORO7-PAM16, CLTCL1, MAPRE2, NIN, MAN1A1, ACTA1, CDC25C, FBXO34, CSRP1, ZC3H3, PPP2R2B, TBX1, TCHH, NIPSNAP2, RAB26, DDIAS, RAB42, STARD5, MMP14, H2BC17, C12orf75, MELK, GLIS3, PDIA3, SDC2, MYH9, KBTBD2, POLE2, NR4A3, EVA1B, PHLPP1, COL12A1, TMEM164, BRIP1, GNAZ, MYDGF, TOB2, NUCB2, TGFBI, MEF2A, CASP2, DCAF5, KCNS3, MLX, TCEA3, P3H3, MACROH2A1, FJX1, DLX3, RGS4, THEMIS2, MLXIP, EPS8, FN1, RAD54B, GAMT, POGLUT2, ZSWIM6, TBC1D16, PCDH18, HOXD1, COL1A1, P2RX4, NMU, SUMF1, CERS2, APOL4, ATP2A3, FBN1, LARP6, TGFBR1, ZBTB47, PTPRE, HSPA6, GOLM1, SLC12A7, G6PD, ZSCAN12, AFG3L2, CTSC, KISS1, ATL1, PRRX1, DENND4B, CENPI, PYGM, FHL1, SIRT2, RAB6B, CTSD, PASK, RAD54L, MGAT5, TRIM72, ADA, RABGGTB, MAF, H2AC25, SPHK1, PRRT2, ELL2, RNF182, SNURF, PTPDC1, AOX1, ETFB, GPC2, HERC1, AKR1C1, FOSL1, SESN2, ADM2, CASKIN2, LIMK2, MOK, B3GNT5, OLFM2, CHRNB1, MKRN1, EBF3, SACK1E, TMEM161A, AGFG1, ARL2, CFH, CDCA3, UBE2D4, MYL6, AHRR, FBLN7, SERPINF1, CYB561, URB1, CYB561A3, APOBEC3B, CDCA5, COL3A1, TBC1D9, LIN7A, KIF23, AGAP6, KCTD17, SLC1A4, GATA2, CEP68, HES1, ZNF554, PFKM, SAPCD2, ABCA3, ETS2, BABAM2, RRM2, CRABP2, FBLN2, SDC1, TRIM54, LRRK1, TRIT1, SEMA6C, RAB7B, C17orf67, SRRM5, EGR3, E2F1, TNFRSF1B, RINL, ASB14, TM4SF1, STEAP2, MYO1B, DIAPH3, CDT1, SHROOM1, CENPU, TIMP3, DIPK2A, SLC9D1, FHOD1, RGMA, PPM1H, ECH1, SLFN13, SV2A, KIF20B, ELF4, SIK1, PAPPA, ZNF703, CNRIP1, HJURP, SLC29A2, ITPR3, H4C9, DTYMK, ESPL1, LMO7, STRN3, HEYL, LMOD3, COL24A1, HSPA5, ZNF462, PGF, CDCA2, CACNA1A, RAD51AP1, CDC42EP4, CHPT1, NR4A1, RHOBTB2, XIRP2, CYYR1, ADAMTS4, RAB30, NDUFB5, CCND2, MYPN, UBAP1L, STIL, CHDH, APC2, CDK1, ADAMTSL4, RAPGEF1, LAMP2, JPH2, MKNK2, SRGAP2C, TOR4A, ME1, SMC2, AR, FBXL14, CITED2, ULK3, NKX3-2, GPR161, NOMO2, CDK6, UGDH, TNFRSF12A, DKK1, FBXO5, H3C2, PRR11, ADAM12, TTLL4, MEDAG, TICAM2, ATP13A3, ARHGAP11A-SCG5, FAM169A, GM2A, NECTIN3, CLU, JAG2, THPO, RARRES2, TULP4, MMP19, NEK2, RPL17-C18orf32, FABP3, PGRMC1, JUNB, NRP2, MXRA5, HES7, MMRN2, UTP14C, NOP53, SPNS2, GOLGA8B, HELLS, EPS8L1, EFNB2, ANKRD33B, CCDC184, TBX3, KANK1, COL5A1, SLC2A5, EEIG2, FHOD3, CATSPER3, VAMP1, FAS, GNLY, RELT, TKT, SRRM4, DPY19L3, TMEM94, MREG, HSPA2, KLHL41, PACS2, FOSB, NID2, SELENON, LHFPL2, ACSL1, JCHAIN, SRGAP2, SALL2, NEGR1, NDE1, CCDC136, DHFR, FGF2, CDON, CNTROB, CACNB3, CD81, HIP1, SMOX, SIRAL2, PCSK9, SPRING1, KIAA1549L, CHRND, ASPM, RAD18, BDNF, TPCN1, CALM2, PHGDH, RAB11FIP5, SAMD5, TRAF1, CXCL12, ACOT11, POLQ, ZNF296, DUSP16, NEURL2, TECR, KANK2, CHI3L1, PRC1, ZWINT, FBLIM1, CBL, SOHLH2, ALPL, GBP1, MYL5, COL5A2, PXDC1, NDUFS8, DDR2, TUBA8, GDF6, FAM78A, KBTBD11, RSAD1, KIF11, MEGF9, CYRIB, MYMK, ADAMTSL1, FSTL1, CHEK1, MAP1B, THRA, COL6A3, KRT17, SPDL1, SH3PXD2A, ARHGEF7, LBH, HMGN1, PLK4, DDB1, CCNB1, SLC6A8, YPEL4, NAPA, GPR137C, CDH24, PARP14, CLTA, TTK, ATG9A, SMDT1, TRIM2, UGCG, IGFBP3, DUSP2, GLIPR1, E2F7, ADAR, WDR81, RTKN2, KIFC1, TRIP13, CACNA1S, HMGA2, KCTD12, HHATL, R3HDM2, XAF1, ADSS1, AGPAT5, MRPS18B, SLC2A12, RABGEF1, ODF2, SERPINB7, PTPRG, JUND, TLR3, CDK2, COBL, CCN1, CAVIN3, PEA15, DYRK3, GADD45B, LRPPRC, KLHL11, MEX3D, ZNF418, KSR1, SRSF3, FBLL1, ACOT7, TNC, KIF14, CASP3, PDK2, IFIT1, PLK2, ASAP1, SLC30A3, MYORG, AFAP1L1, ALDOA, BMERB1, UNC45B, JUN, FOXO3, CDR2L, TM6SF1, LSP1, SDC4, CMTM4, SPIRE2, ZNF442, PKIA, RASSF1, CLMP, SLC25A34, GFRA1, KNL1, PLXNA1, PNMA1, AHDC1, ANP32E, RREB1, H4C12, MFSD2A, NPPC, MASTL, UBAP1, NTNG2, LRRC8A, TNFRSF10D, PLPP5, FMNL3, NDC80, KLHL30, PORCN, SYTL2, DDIT4, ARAP3, ZNF205, IPO7, RP2, TMEM158, ITPRIP, ITGA11, TMEM233, ITM2B, STAG3, BEX4, KDELR2, ADI1, CEP55, KPNA3, UBE4B, ADAMTS16, LOXL2, CENPO, UBL3, RASSF4, TRIM9, GAP43, PACSIN3, SLC39A6, NECTIN1, GRAMD4, TROAP, ECPAS, TMEM119, GIT1, TMOD2, SLC26A6, LIG3, LIF, H4C5, COL4A4, BRSK2, OPHN1, H2BC18, CLASP2, TUBA4A, PDE10A, KPNA2, BBS5, CACNA1E, DDI2, MVP, WDR72, SLC47A1, MAMDC2, GGH, CTBP2, PCDH9, PDCD1LG2, KRT86, TNNT3, H2BC4, LRTM1, PSG1, HMCES, RASD1, GPC1, CEBPG, TCF19, LGR5, LRRC2, USP32, CHKA, TEAD4, ZNF157, MYH10, ABCD1, FRAT2, BATF3, H4C14, KCNN3, ZYG11B, NRGN, STIM1, FNDC3B, GJA1, COX6A2, EMILIN2, KLHL29, NUDT5, SLC6A9, ACAT2, CUZD1, TPD52L1, IER2, MYB, NOG, TFRC, SLC38A3, FANCI, NHSL3, POU2F2, BCL2L2-PABPN1, STN1, CLCN4, RPL3L, BNC1, TBL3, CREG1, DNAJA4, PCDH10, TP53, RAB34, LRP5, DLX4, TMEM38A, CELA3A, STAT5B, ARHGAP29, ERCC6L, ALDH3B1, NABP1, PAQR8, NRG1, AKR1C3, H2BC5, CDK5R1, DNAJB4, MAP9, SH3BP5, NFKBIZ, TAGLN2, ULBP1, CKAP4, CDCA4, TRAK1, OSR2, GTF3C1, HOXC11, HCN2, SCD5, PSMC3IP, ABCB9, ATXN1, ARID5B, ENPP1, PIMREG, UCK2, CYC1, PTDSS2, CORO6, P2RY2, ELOVL4, CYP26B1, VWA7, HERPUD1, GPRC5B, VMP1, GPX8, AKAP12, GULP1, CISH, NT5DC2, TP73, DDIT3, HEY1, SEC14L2, FBRSL1, NLRP1, EPHA2, CAMK2B, MOV10, PGD, IRS1, BRCA2, C19orf12, TBX15, TMEM131, HADH, TSPAN2, ZBTB18, EML1, KIF18B, LDLR, MBD3L2, DLG1, ZRANB1, MYBL1, BCKDK, JSRP1, ZNF556, VEGFA, ABLIM2, STARD4, COL4A1, SCN4A, FAN1, PLEKHA5, IFI16, KIF4A, RGS6, OSBPL1A, PCDHGA4, NRARP, CNN3, INTS6, VDAC3, TMEM86A, ASB16, RBM24, ACTN4, SMIM14, SRPK3, SIM2, CENPE, CDC20, PDCD4, ALCAM, PTGDS, GSG1, RIMS3, EPAS1, ELFN2, EPHX1, MT1E, IGFBP6, ACTB, LOC728392, NGF, LASP1, MCF2L, DTL, FUCA1, CLDN1, P4HA3, COL11A1, PRICKLE1, DACT1, PLK1, MOXD1, IRF4, POGLUT3, PIK3CD, MCM5, LRRN3, PDIA5, INHBA, FRG2, DRP2, TIGD5, NFASC, FGF13, CMKLR1, DKK3, SLC3A2, ZYX, CPM, PLD1, ZFTA, RPH3AL, MAP1LC3C, EFNB1, IGFBPL1, SORBS3, PLEKHG3, GNG12, NEU4, FAM229A, STAC3, MAFF, GIPC2, TIGD3, EXOC3, PPP1R12C, THY1, GPER1, TPM4, GYPC, OIP5, PRR29, HRC, COL8A1, SLC6A17, PROCR, PSIP1, INCENP, PRDM1, HELZ2, PDGFC, PTH1R, COL27A1, IL21R, LOXL1, SLC7A5, ADAMTS14, DONSON, DGKE, NECAP2, MFHAS1, UTP25, KAT2B, FANCF, TXLNB, TSPYL2, MKI67, CYP1B1, LY96, PSAP, FABP5, MCM3, MID1, TUBE1, FAM131B, ARHGAP11A, ORAI2, LGALS9, MAN2B2, ADCK5, TCIM, CKM, HMGB1, CASP7, PKP1, GMPR, PDIA4, HSD11B2, SECTM1, MBD3L3, LMNB1, MARVELD1, EPM2A, SBK1, NDRG1, GRK5, H2AX, RHOC, MADD, ARF4, DOK3, KIF20A, NDUFA10, BAIAP2, COQ9, DOK7, ENDOD1, EN2, TENM4, KIF2C, MFNG, TXLNA, UBL4A, ART1, ROS1, ASNS, CCDC169, KIRREL3, MACF1, NCAPG, PTGER2, RNASEK, AXL, PLK3, SCN5A, FITM1, PAX8, KREMEN1, STEAP3, IFI27L2, TMEM88, POLA2, KRT7, UBE2C, IFNLR1, GLIPR2, PTGES, VRK1, ABLIM1, FCHSD1, PDLIM1, CBS, RAB11FIP1, LIMD2, OAS3, LRRC39, ACTC1, CAMK1D, PDE4C, SLC47A2, E2F2, EIF4B, NICOL1, RIPK1, ARSI, PRPS2, EDEM1, SERPINE1, PDGFRB, RBM39, MBD3L2B, RSPH4A, STBD1, STK39, MICAL2, PRRC2A, KMT2B, SERTAD4, QRSL1, IKBIP, TPST2, SLC25A4, S100A1, CALM3, SLC43A3, CASQ2, ZNF469, SRSF2, SKIL, TNFRSF19, IQGAP1, PDGFRL, TGFB2, ADCY3, GAREM1, NID1, COG2, SACK1D, MLLT6, FOXD1, PHYHIPL, IDI1, CASZ1, KIAA1755, SNCB, TRAF6, CYTH1, DDAH1, KCNK6, S100A2, NKX2-6, SAMD9, MCM4, HSP90B1, TTC34, AFAP1, RNF145, NEDD4, SERPINB1, HLA-E, CLSTN2, MAP3K8, VPS4A, CNIH2, PPFIBP1, FLNB, SVIL, OLFML2A, AKAP6, NETO2, PIP4P2, NFIX, CEP152, SLC29A1, ZC3H12A, HSP90AB1, BTBD6, SULF1, FKBP9, MEST, CDK15, MTSS2, EMP2, IMPA2, ABHD2, KLF4, COQ10A, EFHD2, GEN1, EVI2A, IL4I1, ANXA1, TPM1, PFN2, TLR1, ZBTB38, EDNRA, PCK2, HMMR, SIPA1L2, CPNE7, DENND2A, SLC27A1, TRIM52, MSI2, EDN1, MDK, BOP1, CGNL1, RASGRF1, HES4, TLCD3B, HMGCL, MELTF, TPPP3, SNRPA, RGL1, GNA12, BICC1, CTHRC1, PAPSS2, HR, SOCS1, FLRT1, COX11, MAMSTR, RGS16, EHD1, PTPRU, SS18, CALHM2, MBD3L4, MACROD1, WFDC1, PVALB, TMEM8B, PPIB, SLC48A1, GABARAP, TFE3, H2AZ1, ADSL, ABCB6, CNPY1, AKR1C2, MPZL1, PLAUR, DNAJC9, RNH1, SHD, TRIM25, DRAXIN, CAV1, TWIST1, KCNJ11, MTFR1L, TENT5B, TOP2A, AMIGO3, DDAH2, DPYSL2, PPP2R1B, SKP2, ARSJ, CIART, CMTM8, PKD2, CHAF1A, PFKP, DNAH8, FEN1, PGAM2, THSD7B, MXD3, SHISA5, GJA3, TSNAXIP1, CPED1, PTN, CDC42EP3, CABYR, SLC1A5, SHOX2, IGFBP4, MYBPC2, MYH7B, ZWILCH, ERFE, FAM86B2, ANKRD13A, SEC61B, DSEL, PI4K2B, NFIC, MYF5, PECAM1, MUC8, MAGED2, PEBP4, FAM222B, CENPN, SNAI2, UNC5B, ZNF665, CIAO2B, SLC9A3, MRAP2, SRSF6, ASF1B, CRYAB, UBAC2, PLA2G4C, BCOR, CREB3L1, TXNDC5, ALS2CL, S100A14, PGM2, CALD1, ANKZF1, ADGRA2, PSG5, COL1A2, WASF1, RND3, LOXL4, ZNF709, OLFML3, MOCOS, STC2, DBF4, CCDC3, CTNNAL1, SLC35B4, GNG4, FHL2, EXO1, TUSC3, C10orf90, SLC25A23, H2BC12, PTPN14, ADAM10, WNT2B, LAYN, ADAMTS2, PTK6, TWF1, SFXN5, PEX5, CPA4, SLC2A3, MSRB1, ARL15, CCNA1, C2CD2, FSTL4, C1QL1, ABCA1, LFNG, RARG, NMRK2, MYCL, COASY, CCNB2, RERG, ZC3HAV1, MRGPRF, CALR, TMCC2, HMGN2, CCDC138, FHAD1, MCM6, BRMS1L, MTERF2, UQCRC2, ATXN7L3B, KPNA4, NCKAP5L, GFPT2, AMMECR1, CDKN2D, CHD7, PLEKHG5, CD9, CCIN, CCDC80, POU3F2, TTPA, ALDH1L2, GREM1, IQCN, SRL, H4C11, NSMCE1, SPOCK1, ATP1A2, MAFA, ATRIP, P3H1, SIGLEC15, VASN, CD34, DENND11, NUDT14, GDF1, SPTB, JARID2, ARHGAP26, CFAP119, KLF6, USF2, ZC3H12D, EIF3A, EMB, TNKS, DAG1, ILRUN, ANKHD1, ANKH, MT-ND1, MGAT2, ASS1, CTSH, AS3MT, PIM1, MARCHF1, LYPD1, ZBTB21, APOC1, OASL, SNAI3, PNMA8A, CAND2, CENPF, TMOD3, TOM1, ATP8B1, NPPA, ASPNAT, CAMK4, MCAM, CDCA7, HYCC1, NIPSNAP1, CIP2A, NRIP3, CPT1B, C21orf58, FLVCR2, TBL1X, CKS2, UTS2R, TRPC1, ORC1, SH3BGRL, SSTR5, HSF1, FANCA, ADCY1, COL6A6, SRGN, MAN2A1, TMEM217, PPDPF, POLD3, HACD2, RSRP1, CDK18, DMD, TMEM127, MRLN, CDR2, GPR68, CXCL3, MYOD1, BUB1, NMNAT3, RNF224, ANKRD65, CCN2, PDE4B, ATF3, UAP1L1, ACAP2, MYO18A, SLC35E4, CD83, PEG10, MPDZ, SERPINB9, DEPDC1B, PYGB, CISD1, HSDL2, TRAP1, SLC25A1, NUSAP1, ARRDC3, ATP2B4, CAV2, ABHD12, CSPG4, NEIL3, FXYD1, SLC41A3, TPX2, FRMD4A, RPP25, RNF24, MLXIPL, SELENOS, PSEN2, CD44, SHCBP1, PPARG, GALNT5, SAMD15, IRS2, IFIH1, PER1, SEPTIN5, CPEB3, TUBB3, NAV1, BNC2, PTMS, LCNL1, TPGS2, HMGA1, SCARA3, SDHA, ARHGEF37, CES2, CDCA7L, CABLES1, PDE2A, MICAL3, EHD4, ZNF367, SPDYE18, SERPINB8, SLC7A11, FSD2, FAM167A, MCM7, NDST1, SLC7A4, SHPK, CDCA8, GLCE, MXD4, TNFAIP6, MMP2, TDRD12, MME, PPARGC1A, UBE2S, GATA6, ZNF267, ANKHD1-EIF4EBP3, ASB12, S1PR3, CBFA2T3, UBASH3B, SYNE3, ZMIZ1, RAB20, EIF2AK3, PAFAH2, KCNG1, KCNE4, FAIM, ATP1A1, XRCC3, OSR1, ERBB3, LAMB1, SLC39A9, POSTN, RMDN2, JAZF1, PIK3C2B, CBR3, NQO1, POLR3H, SERP1, DLGAP5, OSBPL3, GPR4, ALPK1, ZBED3, C8orf48, MEGF10, TMSB10, NCAPD3, CRIP1, PLD3, EVC, MCM10, CCN3, IGF2, CD63, ADAM19, SKA1, SYNGR2, PLAU, TCF7, GLT8D2, ATL3, COTL1, CCSER2, SAT1, LRP4, LRRC47, MYBL2, AZIN2, NIBAN1, ADAMTS12, GALNT16, GTSE1, STXBP1, COL22A1, TSC22D3, TMEM245, TOR3A, ARPC1B, TSPAN5, DNAJC25-GNG10, CCNE2, CORO1A, PRUNE2, SKA3, MC1R, HDAC4, CACNG6, OGDH, BGLAP, CMIP, NACA, MAPK8IP1, RFX5, NAGS, CCNG2, MLLT1, MARCHF3, SLC2A4, FAM162A, DENND2B, IER5L, CLVS1, FBXO43, CD36, RPS6KA2, COL5A3, JAM3, ADCY9, ZNF460, TMEM72, GASK1B, SYT11, HAPLN3, EGR1, HMGB2, L1CAM, COL6A2, FMNL2, ARHGAP9, SLF2, DSN1, ZNF555, PLXDC1, CNIH3, TIAM2, GADD45G, CREBZF, SLN, DAP, MEOX1, LMCD1, ZNF503, BCR, KRT80, WNT5A, HINT3, ERLIN1, TSNARE1, RNF14, FOXJ3, MAP2K3, EIF4A2, PHF19, ALDH1B1, TIMM22, LARP1, UPP1, LIPA, TES, GJC1, ESRRA, TACC1, RRAGD, XPR1, EIF4EBP1, MTX3, BAG6, IFI6, ASAP2, IER3, CORO1C, SLC8A1, ITGB5, DOCK10, PTGES3L-AARSD1, BHLHE40, MAD2L1, PANK1, SPATA12, FAM111A, RCC2, SETD3, TIMM23B, FERMT1, CTDNEP1, BCAR3, HYOU1, GPD1L, INHBB, ARHGAP4, ST3GAL5, TRIL, H1-4, TMEM120A, KIRREL1, CREB3L2, PCLAF, NOTCH2, IFITM3, CNPY3-GNMT, GINS2, MYO6, PGM2L1, ADAMTS5, TMSB4X, DPYSL5, C11orf96, FADS2, MMP11, PTPN23, GIGYF2, PIPOX, SPAG5, CENPH, GSE1, IPO13, EDIL3, HPCAL1, CDKN1A, GOLGA4, ING1, MSX2, CMTM3, FLT4, DUT, CYTIP, ID3, BAZ1A, ARPC5, RPL18, PHLDA2, YWHAQ, CHRM2, MAS1, MYL2, SMURF2, BST1, SEC23B, RAB11FIP3, VCAN, SLFN11, CEP164, SLC1A2, LZTFL1, HTR7, AURKA, CREB5, SIRPA, FBN2, COL4A3, EML2, KLF11, MRPS6, IFITM2, RAI14, CD2AP, MBD3L5, SLC38A5, ACHE, SPEGNB, MICOS13, AEBP1, STC1, TACC3, TGM2, NCAPD2, GAB2, CAVIN2, MYMX, BUB1B, CYGB, FBXO30, NEMP1, CDK19, CHRNG, ZNRF1, THBS1, TYMS, ACTG1, SLC8A3, SLFN5, PLEKHA6, CARNS1, METRNL, POR, RAP1B, STOM, LRRC4, PLOD2, CRELD2, RBPMS, CBR1, ISYNA1, ERAP2, NINJ1, RMI2, SOWAHC, TMSB15A, TRIM43B, DLL4, JAG1, MAP4K5, SSH1, FANCD2, GMPPB, PBK, SPOCD1, THBD, FLNA, TMEM225B, SERPINE2, UAP1, NRXN2, ERF, MYBPHL, CCNA2, GEM, RACGAP1, EIF3E, MVB12B, THBS2, IL11, PLCE1, SOCS6, FAT1, STAMBPL1, PTP4A3, NOCT, TAMALIN, THSD4, GYS1, RIN3, ETS1, TENM3, SFRP4, ADGRL2, ARHGEF40, DGLUCY, LRIG3, HIC1, PTPRR, HSPB3, S1PR5, WARS1, SFXN4, RNF123, ZNF66, AFF1, RAD51, PAPLN, PURB, SLBP, REEP6, SACK1G, H3-7, TSPAN9, SQLE, CDC6, CAP2, CDKN3, INPP4B, PALD1, GINS4, FRAS1, CYP27A1, RNASEH2A, NCAPH, PXYLP1, DIRAS1, TAF7L, RRBP1, MX1, CISD3, NUPR1, ALDH3A1, CEACAM16, HMGB3, PTK7, SLC25A25, CCND3, TMEM184A, SOX9, SHB, RAB13, PROB1, DPYSL3, ANKRD9, THRSP, MYC, FAM24B, USF3, ASIC2, TMPO, PLD6, MLIP, DAB2, MMS19, ANXA2, QPRT, BEST3, PIK3R3, CDH2, RORC, CMBL, GPR176, TNNI2, P2RX7, ATP9A, DUSP10, CARD10, FEM1A, LHX9, ASPHD2, CASP9, NKX3-1, RPRM, PLCB4, OLFML2B, MTCL2
